Paper: PMC11443206
Source: Rummagene, which extracts columns of genes from supplementary tables. Genes are given as human symbols even where the study used another organism, and not in the table's order.

Column: mct-24-0219_supplementary_data_suppsd.pdf-0-CRISPR_Screen_Hits
Genes (13): PHF7, PSMA1, PSMA5, PSMA6, PSMA7, PSMB1, PSMB3, PSMB6, PSMC4, PSMD13, PSMD4, RBX1, UBE2G1

Column: mct-24-0219_supplementary_data_suppsd.pdf-0-Unnamed_1
Genes (13): CAND1, COPS5, CUL4B, DCAF11, HCFC1, NEDD8, PSMA3, PSMA4, PSMB2, PSMB4, PSMB5, PSMB7, TAF9B

Column: mct-24-0219_supplementary_data_suppsd.pdf-2-Unnamed_1
Genes (6): BRD2, BRD3, BRD4, CRBN, DCAF11, DDB1
